Gene lists read by software from the paper's tables and supplementary files (Rummagene). Names were converted to human gene symbols, whatever the organism studied; row order is not kept.

Genes (786): ZNF579 MRPS28 DUS4L RNASE9 RPL6 NUCLEOLIN RRP15 SFSWAP POP5 TSEN34 ZNF598 SPOUT1 PRPF3 BICC1 MRPL35 SRP72 RSRC1 WDR43 AKAP17A INTS2 NUFIP1 RPS20 RPS3A SUPT5H EIF3L ZCCHC7 IPO4 PRPF38A SNRNP48 GPATCH1 STN1 MRPL10 POLRMT TRDMT1 THG1L XRCC6 INTS10 LARS2 RBBP6 PYM1 SCAF1 THOC1 APTX CTU1 EXOSC3 PHRF1 GNL2 NMD3 RPL35 GEMIN6 EXOSC10 ELAC1 RPLP1 XRN2 ZC3H18 POP1 RPS13 FIP1L1 BRCA1 EARS2 SRP19 CNOT10 YARS2 RPL9 MTRFR DHX34 UPF2 EIF2A RBM42 EXOSC5 WRAP53 SND1 POLR2F EIF2D MCTS1 SART3 CPSF2 DRG1 SETX LSM12 SAP18 LSM5 QRSL1 RTF1 AQR DCAF13 POLR1G GEMIN5 SNW1 TRMT5 RNASE13 LSM11 MRPL45 NIP7 SNRPE SLU7 MRPS18B ZC3H10 GAR1 MRPS16 SWT1 RPS23 PSTK C1QBP PLRG1 DDX56 RBM33 RTCB UTP18 PHAX RNASEH2B ENDOU NSUN2 TBL3 MRPL19 URB2 SF3B5 URM1 MRPL50 CPSF1 TEP1 PES1 NUDT21 CWC25 MRPS14 DNAJC21 CCDC59 RBM45 RBM8A WDR4 RPL28 CRNKL1 VARS2 SRRM4 NOL9 FASTKD2 PARK7 MRPL55 UTP6 RPS19BP1 ZNFX1 DCPS PELO GUF1 TERT ALKBH1 FTSJ1 EPRS1 TSNAX DDX54 PDCD4 NAA38 EIF3J GTPBP4 YARS1 SRRM1 SUPV3L1 RPL37A RPS6 SF3B6 RBM25 MRPL54 ZMAT5 RBM34 ADAT3 RNASEH2A NSA2 HENMT1 NOL6 MRPS34 MRPS21 RIOK2 SRBD1 NARS1 POLR2D SUB1 XPO5 EIF3D PTCD2 RBM22 NOP58 RP9 EIF3B MRPS27 NOL7 CMSS1 CASC3 ALKBH5 TSFM REPIN1 RO60 MRPS24 IMP3 GFM2 DUS1L EIF2B5 NOL10 NUTF2 MRPL24 DHX37 MRPL52 MRPL11 PQBP1 MRM2 HTATSF1 HEATR1 MRPS11 ZCRB1 CDC5L ABT1 DDX27 DRG2 EIF2B3 REXO1 NGDN POLR2I CD2BP2 THOC5 EIF1AD NHP2 XPO4 CSTF3 TRPT1 ZNHIT6 PNN ABCE1 KGD4 PRPF38B SRPRA FARSB MRPS18C DUS2 URB1 IPO9 RPL13 EIF3A SNRNP27 THOC3 IPO11 INTS5 PUS10 MATR3 CHTOP RPP21 RPLP2 FYTTD1 MRPL43 DDX10 SRA1 SF3B2 UTP20 TGS1 EEF1E1 MPHOSPH10 SMG7 INTS1 ARL6IP4 EIF2S2 MRPL49 MRPS23 POLR1E TRMT11 PRKDC CEBPZ RPS16 PTRH2 RPL19 DALRD3 PUS1 BMS1 RBM20 WDR3 RBM41 POP7 SNRPD3 TDRD3 CNOT9 MRPS26 NOP56 GTF3A SRP9 KIN ZNF768 RPL32 DNAAF6 AIMP2 PIH1D2 TDRD12 SNRPD1 REXO2 RBM19 API5 NOP9 EIF2B1 INTS9 SYMPK MRTO4 NELFE GEMIN2 NOC4L NCBP1 PTRHD1 RPS28 SRP68 RPS24 RPL5 MRPL27 GEMIN4 SART1 METTL1 RPS12 WDR36 MRPL58 THUMPD1 SUPT6H SCAF11 SF3A1 SRFBP1 PNPT1 RBMX2 CNP TTF2 POLR2L XRN1 ZCCHC17 MRPS10 RPL17 KRR1 SF3B4 EIF2S1 DCP2 CWC22 NOP10 SBDS RPS18 SNUPN FASTKD1 MRPS12 NOL3 ZCCHC8 TOE1 INTS3 CNOT1 SF3A2 ZNF622 TYW3 ZNF638 RDM1 TSN RBM44 POLR2K MRPL28 ISY1 RNPC3 HELZ NUFIP2 GPKOW MRPS30 ZCCHC24 DDX49 LENG9 LUZP4 TSEN15 DDX55 CNOT4 NOB1 DGCR8 ZMAT2 PIH1D1 YTHDC1 RPF2 MRPL53 GEMIN7 RNASE10 THOC2 UTP3 LSM10 MVP RPL15 WBP4 EEF1G MRPL41 RNASET2 PLD6 RNASEH2C XAB2 MRPS31 RPP38 POLR2G EXOSC2 TRMT1L USP10 INTS7 DZIP3 TSEN54 ZCCHC9 ZC3H3 PHF5A DNAAF2 ZFC3H1 ZMAT3 MRPL46 ZC3HAV1L EDC3 PRPF39 MRPL3 MRM1 DROSHA INTS4 ERAL1 THOC6 MECP2 EIF5 LRPPRC RNASEH1 MRPS22 MRPL14 EIF3M RPS5 GLE1 GRWD1 MRPL1 TCOF1 U2SURP SF3A3 GATC RPL34 MRRF SMG8 CMTR2 SNU13 PRPF31 PRORP SLBP MRPS15 FCF1 MRPL51 TDRKH RPL18A FASTKD5 PNO1 SUPT4H1 MRPS9 PPP1R8 NUP42 SF3B1 EEF1AKMT2 NSRP1 NIFK KARS1 INTS8 GATB WDR46 POLR2H C1D MRPL18 RPL18 SMG6 SMNDC1 CSDE1 HDLBP METTL14 TARBP1 CMTR1 PRPF8 DICER1 DNMT1 TYW2 CLASRP AIMP1 SAMHD1 LSM3 TRMT1 NOC3L NARS2 MTIF3 RRP7A ZC3H11A MRPL37 TEFM LSM7 RPL36 CNOT2 NOA1 ZC3H14 C11orf68 ENDOV SRP54 PUM3 TRMT13 RPL21 TFAM GTF2F1 RPS7 TRMT61A PTCD3 ALYREF MRPS7 DDX41 NOL11 SRRT SURF6 BRIX1 RPL7A MRPL22 ZC3HC1 DDX6 IGHMBP2 EIF5B RPS19 FAU GTPBP3 TSR1 SNRPA1 RPL31 RNH1 RNPS1 RPUSD2 EIF2B4 RPL24 LSM2 RRP36 RPS25 TRMT112 ESF1 CCDC86 MTHFSD DDX52 MARF1 PUF60 MTIF2 RPS29 MRPL48 WARS2 RIDA LARP6 RPL37 POLDIP3 EXOSC1 IARS1 DENR RUVBL2 MRPL39 POP4 RPP14 NOC2L ACIN1 BCDIN3D NOP53 SEPSECS NOM1 RPF1 MRPS18A FTO TSR2 PDCD7 EIF6 MRPL33 PUS3 NOP16 DDX18 RBM18 IARS2 XPO6 SNRPD2 RBM43 SYF2 CHERP ESS2 CTU2 CLP1 SON RAN ELAC2 ADAT2 RPS2 TDRD5 SUZ12 RPP30 POLR2E MRM3 TSR3 TPR MRPL21 PPAN SRP14 PCF11 MRPL17 TRMT6 MARS2 TSEN2 RPL35A MEPCE EXO1 DAP3 NCBP3 EDC4 RRP9 RBM28 HINT3 RPUSD1 DARS1 RNASEK MRPL44 RUVBL1 MRPL23 MRPS33 PDCD11 MTO1 PRPF18 SLC4A1AP XPO1 MRPS6 SLIRP MAEL RRP8 RPLP0 NAF1 RRS1 CWC15 RPL4 RPL12 RPS15 EIF3H EIF2B2 SSU72 FTSJ3 MRPL9 MRPS35 SNRPC GEMIN8 MRPL4 MTREX PINX1 RBM17 LSM4 MRPL36 RPS15A BOP1 TFIP11 USB1 PAIP1 SMG5 DKC1 RAMAC RPL13A SNRNP25 FARSA TDRD10 MRPL34 RPS10 SETD7 DBR1 DEK DDX24 DNTTIP2 EIF3G RPL38 RPL8 EBNA1BP2 MRPS25 XPOT MRPL13 TRMU PRIM1 RNMT DARS2 MRPL42 MRPL40 GFM1 TFB2M RPL30 UTP23 TRMT44 PAN3 BUD13 TRNT1 MRPL57 THOC7 TRIT1 RBM48 PARS2 NOL8 MPHOSPH6 NOP14 ZC3H13 SARNP LRRC47 MRPL32 SKIC2 PSMA6 PUSL1 RPL11 DDX31 MSL3 CNOT3 SMG9 NKRF MTERF4 SNIP1 EEF2K SNRPG RPP40 AKAP1 SHQ1 WARS1 RPS8 APOBEC4 MAK16 USP39 RPS9 ZC3H15 RPL14 SMG1 METTL3 ZCCHC3 MRPL12 PIN4 CACTIN NOLC1 PAN2 MRPL15 MRPS5 RPS27A INTS12 RPL27 UTP11 RRP12 MTFMT DXO RPS14 METTL5 RPL29 RPL23A ETF1 DDX51 ZRANB2 PRPF6 MRPS2 RPL10A MRPL2 RPL27A NUP153 KPNB1 RSL1D1 LSM1 BARD1 LARS1 NOL12 UTP15 CNOT11 UBTF DUS3L IMP4 EIF3K NAT10 TRMT61B EED RPS11 RNASEL RPS26 BYSL TDRD7 PTCD1 MRPL16 EIF3E RPS21 PTRH1 EMG1 LAS1L MRPS17 ZGPAT MTG1 RPL41 RPL23 L1TD1 MRPL20 ASCC1 GPATCH4 RSL24D1 PWP2 EIF4ENIF1 RPS3 YRDC MRPL47 AAR2
Column: 12935_2021_2310_MOESM1_ESM.xlsx-S2-Unnamed_7

Genes (316): TENT2 RBMS1 EWSR1 DNAJC12 CPSF6 SMN1 RAVER1 POLR2J HNRNPM TIA1 HELZ2 RNF17 EIF2AK1 TRUB1 SNRPA ZNF239 CWF19L1 RPL7 DZIP1 RC3H1 RPS27 ZNF385A CDK5RAP1 SMAD1 NOVA1 DDX19A RIOK1 NSUN5 UBAP2 PEG10 MTPAP CAVIN4 GNL1 MOV10 LARP1 SRSF1 DDX28 IFIT1 SRPK1 HNRNPC PEBP1 TYW1 CIRBP PRDX1 HEXIM1 PARN ZFR EIF5A FBXO17 EEF2 CLK1 TXNL4A NXF1 GTPBP10 ZFP62 CPSF4 UPF3A DUSP11 TRMT10B TCERG1 NPM1 SCAF4 IPO13 ATG16L1 PPP1R10 RBPMS NUDT16 EEF1A1 TNPO1 EXOSC7 BUB3 RNF113A RANBP2 EIF4B RPL26 U2AF1 CSTF1 IPO7 SAMD4A C6orf52 TDRD15 DIS3 DDB1 PATL1 DNAL4 DDX17 EIF4G1 TRIM25 ANG GCFC2 FAM120A RPS4X MKRN1 ARPP21 FBL KTN1 AICDA CAPRIN1 PTGES3 LSM14A METAP2 LUC7L ELAVL1 RBM24 METTL25 DCP1A ENDOG ALKBH8 ANKHD1 AEN OAS1 MAGOH HDGF YBX1 CALR RPL3 LRRFIP1 RBM11 SRSF10 LONP1 PPIA EIF1 IGF2BP1 BCLAF1 CCAR1 DAZ1 EIF2S3 DAZAP1 ASH1L UBA52 EIF3I SREK1 EXOSC4 R3HCC1 SNRNP35 TENT5A RPS17 GAPDH RARS1 LARP4 TAF9 CDC40 STAU1 MEX3A PRPF19 ZMAT1 LARP7 RBM15 ADAD1 SNRPB HNRNPA0 KAT5 JAKMIP1 SRRM2 ZC3H12A RBFOX1 CTIF RCL1 SETD1A RBM10 AGO1 FRG1 ILF2 FARS2 ABCF1 AAMP ERI1 LCMT1 RIGI PIWIL1 ENOX1 A1CF G3BP1 SECISBP2 UBA1 LIN28A MBNL1 RPUSD3 UTP14A ASCC3 PARP1 BAZ2A FUBP1 PNRC1 NR0B1 UNK DDX20 TRMT2A RANBP17 PARP11 EEFSEC LSM6 PPIB GNL3 EIF4A1 AARS1 PRKRA CARS1 SIDT1 CDK10 KHDC1 NXT1 TSLIG3A PRPF40A CELF1 INTS6L YTHDF1 U2AF2 MTRF1 NOP2 FMR1 CRYZ APEX1 NANOS1 HNRNPL BZW1 RPL22 PAIP2 GPATCH8 POLR1B EZH1 ZCCHC14 PSMA1 EIF4E RPP25 THUMPD2 HNRNPK BTRC TOP1 TNRC6A NYNRIN TLR3 METTL2A TRIM21 DDX3X MAZ PUS7 PABPN1 FASTK ZC3H4 HARS1 SUGP1 MPST RPL39 ANGEL1 ACO1 CNBP RPL10 RPSA POLR2A C2orf15 PARP4 DHX38 RBM14 RBM26 RBMX EIF1AX PPARGC1A SPATS2 HNRNPF CARHSP1 AUH RNASE11 CPSF3 TRIM45 TARS1 CCNC ATXN2 TOP3A AFF1 PUM1 CPEB1 ZFP36 CNOT7 KHDRBS1 AGFG1 PURA HSPBAP1 ZC3H7A VARS1 HABP4 DDX21 GSPT1 PAPOLA NONO DIMT1 TEX13A DNMT3A WDR12 TRA2A RBM23 AKAP13 NFX1 RPL36A PABPC1 DNAH1 HNRNPU DDX23 AARSD1 DDX60 EEF1B2 NCBP2 GTPBP1 EIF3C ERN1 IPO5 SAFB DHX36 CSTF2 RRP1 QTRT1 AZGP1 ATXN1 DHX15 AKAP8 TENT4B
Column: 12935_2021_2310_MOESM1_ESM.xlsx-S2-Unnamed_8

Genes (242): SUPT5H MRPS18C CNBP MSI2 ILF2 ENDOG PAN2 SRSF5 RPUSD3 TRMT6 POLR1E PAIP2B NUDT16 RPP14 EIF5 PARK7 NFX1 EDC3 TFAM MEX3B RPS2 EEFSEC CPSF6 FUBP3 CNOT11 MRPS6 PIN4 DDX39A GTPBP2 RPL3L RALY MYEF2 BAZ2A PES1 NXF3 MVP NSUN5 A1CF UTP14A RPL36AL UBAP2L TSFM SECISBP2L EIF1B RPL29 EIF3D MRPL46 BZW1 ILF3 ZNF239 BICC1 TDRD6 RARS2 LRRFIP2 LARP4B MRPL32 BRIX1 TNPO2 DNMT1 MRPL54 NYNRIN GFM1 TSEN54 MTO1 ANGEL1 SEPSECS UPF3B C1D ERI2 RAVER2 BARD1 RRP12 THUMPD2 SETD1A TUFM INTS8 SIDT2 KGD4 TRIM56 SNRPB TDRD15 MRPS31 MRPL19 AKAP1 MRPL14 MRPL16 IMP3 ALKBH5 RBM4 SRRM3 ZCCHC2 CWC27 GCFC2 FASTKD5 DIS3L2 TRMT10C RPL36A SF3A2 RPP25L LRRC47 NANOS3 C2orf15 PUS10 SMG9 SECISBP2 GPATCH4 RCL1 INTS6 SMG7 RNPS1 MRPL40 PTBP3 NELFE ATXN2L PTCD3 NOP2 MRPL2 GPATCH8 CELF1 TARDBP RBMX2 LARS1 ANG RPS19 CNOT6 FUBP1 HBS1L NSUN6 MRPL34 EEF1E1 DYNC1H1 HNRNPA1 METTL14 PSTK RPUSD4 POLR2E FTSJ3 ZFC3H1 ZCCHC14 DHX57 FTSJ1 CPEB4 RAN TCERG1 RRBP1 SUGP2 CD2BP2 MRPS22 SNRPD1 GEMIN8 GTF3A PIWIL4 FUS DDX27 NMD3 TRMT10A NPM1 DNAAF2 SFSWAP HARS2 TARBP1 MRPL9 RPL39L DAZ2 MECP2 TCOF1 TST DHX37 AZGP1 RBMS2 EIF4ENIF1 RPS27A SSU72 EPRS1 AGO2 LSM3 CDC40 XPO5 AUH MRPL39 MRPL44 TFB1M ZCCHC24 CPEB3 RBMX ZC3HAV1L UBAP2 SPATS2 BMS1 ESRP2 SMAD3 DROSHA RBM3 TTF2 ACO1 ISG20L2 NCBP2L PRORP ZFP36L1 RNASE4 HEATR1 XPO6 TSLIG3B PDE12 GTPBP10 MRPS2 LARP1B EZH2 SAMD4B EXO1 RPL8 MRPS25 ZC3H14 SF3B4 LUC7L CCAR1 MRPL41 TRMT11 MBNL3 PIWIL2 ZGPAT LARP4 SAMD4A MRPL20 DICER1 SCAF4 ESRP1 LARS2 RAVER1 PUS3 GFM2 PDCD11 GTF2F1 SETD7 NARS2 MRPS28 LONP1 WBP4 HNRNPUL1 TRUB2 FMR1 RBM45
Column: 12935_2021_2310_MOESM1_ESM.xlsx-S4-Additional_file_1_Table_S4_Differentially_expressed_analysis_of_RBP

Genes (191): LARS2 MYEF2 SUPT5H PRORP MRPS2 HNRNPUL1 CPSF6 TSFM RAN NSUN6 RAVER1 C1D LARP1B RPUSD3 MRPL19 ISG20L2 PIWIL2 RBM4 DDX27 MRPL20 LARS1 CD2BP2 FASTKD5 RBM3 RBM45 MRPL32 CNOT6 RARS2 MRPL2 RPL3L DROSHA DDX39A PIN4 MRPS28 LARP4B ACO1 IMP3 AZGP1 SMG7 RBMX2 NOP2 SRSF5 GEMIN8 PAN2 EIF4ENIF1 SSU72 CELF1 EZH2 HEATR1 TRMT11 MRPS31 AKAP1 EDC3 SEPSECS NCBP2L MRPS18C RPL36A RPUSD4 LARP4 SNRPD1 MRPL16 LUC7L MRPL34 EIF3D SETD1A BAZ2A MRPL46 PTCD3 NMD3 HARS2 PES1 THUMPD2 MRPL54 CNBP NXF3 SNRPB NSUN5 TRMT10C MTO1 BICC1 A1CF CPEB4 MRPS6 NARS2 FUBP1 RBMX ESRP1 RPS19 GFM1 FTSJ1 DNMT1 PARK7 MRPS22 RPL29 RALY MRPL49 SECISBP2 GTPBP10 RPL8 RPL39L LSM3 ATXN2L MRPL14 RCL1 SFSWAP FUBP3 MRPL44 DIS3L2 PDE12 SCAF4 GTF2F1 CPEB3 GPATCH4 NPM1 ENDOG CDC40 RPS27A CCAR1 INTS6 SECISBP2L SMG9 MSI2 PIWIL4 HNRNPA1 EIF5 CNOT11 METTL14 PDCD11 MRPL9 EPRS1 ERI2 KGD4 ESRP2 BMS1 EEFSEC EIF1B LRRC47 BRIX1 FUS SF3A2 TFB1M POLR1E TARBP1 FTSJ3 DICER1 PUS10 DYNC1H1 DHX37 CWC27 TRMT6 GCFC2 PTBP3 TRMT10A MBNL3 LONP1 INTS8 ANG BARD1 AGO2 NANOS3 DHX57 XPO5 BZW1 HBS1L FMR1 SF3B4 MRPL41 POLR2E TFAM MRPS25 NELFE TNPO2 RRP12 GFM2 GTF3A ILF3 SMAD3 AUH RPL36AL MRPL40 RNPS1 EEF1E1 ILF2 PUS3 ALKBH5 PSTK MRPL39 RPS2 EXO1 RPP14 SAMD4A
Column: 12935_2021_2310_MOESM1_ESM.xlsx-S5-Additional_file_1_Table_S5_Detailed_information_protein-protein_interaction_network

Genes (200): RPUSD3 MRPS6 RRP12 EIF5 MYEF2 C1D EPRS1 MRPL19 ESRP2 RRBP1 RPL36A RBM45 ZFC3H1 FTSJ1 RNPS1 EEF1E1 MRPL41 LSM3 RPUSD4 DHX37 RBMX2 SF3A2 MRPL49 NSUN6 SECISBP2L RALY EXO1 PIWIL2 POLR2E ZCCHC24 SSU72 GTPBP10 LONP1 FMR1 CNBP UBAP2 TRMT10C HEATR1 TRIM56 GTF3A EIF3D RARS2 MRPL46 RPL8 RBMX RPS19 MRPS18C SMG9 DDX27 GCFC2 SAMD4B LRRC47 PAN2 MRPS25 KGD4 PTBP3 MRPL32 RPP14 ANG ILF3 RAVER2 TFAM ZC3H14 MRPL9 METTL14 GFM1 SRRM3 CNOT6 CPEB3 MRPL40 PIN4 TDRD15 RPP25L GTF2F1 POLR1E MRPS22 PIWIL4 TRMT10A FUS WBP4 RAVER1 SETD1A MRPS2 SUGP2 PTCD3 TCOF1 SF3B4 SFSWAP PRORP INTS8 TRUB2 PUS3 RBM3 DICER1 BRIX1 RPL3L GFM2 DHX57 MRPL39 FUBP3 ZFP36L1 SUPT5H MRPL34 FTSJ3 MRPL44 THUMPD2 HNRNPUL1 SNRPD1 MRPL20 EIF4ENIF1 PDCD11 EDC3 CPEB4 NPM1 NCBP2L SNRPB MRPL16 NARS2 TNPO2 NOP2 MRPS31 UPF3B MRPS28 SEPSECS RPL39L HARS2 RAN DNMT1 SETD7 EZH2 TUFM RPS2 XPO5 RCL1 NXF3 TSFM MECP2 HBS1L MRPL14 MRPL54 TDRD6 TFB1M TSEN54 LUC7L RPL36AL MTO1 GPATCH4 SCAF4 MRPL2 TARBP1 RBM4 TRMT6 PES1 RPS27A TARDBP NMD3 TRMT11 PDE12 SMG7 SMAD3 MSI2 HNRNPA1 TST LARS1 MBNL3 NSUN5 ZCCHC14 RBMS2 XPO6 CWC27 TTF2 ZCCHC2 IMP3 LARP4 RPL29 EIF1B SRSF5 TCERG1 DROSHA INTS6 ATXN2L SECISBP2 PSTK NUDT16 NELFE DIS3L2 ERI2 UTP14A PARK7 CDC40 ISG20L2 PAIP2B SAMD4A LARS2 CD2BP2 ILF2 FUBP1 ZC3HAV1L DDX39A UBAP2L
Column: 12935_2021_2310_MOESM1_ESM.xlsx-S5-Unnamed_1

Paper: PMC8649993 (part 2 of 2)
